Paper: PMC2173907
Gene lists read by software from the paper's tables and supplementary files (Rummagene). Names were converted to human gene symbols, whatever the organism studied; row order is not kept.

Column: 1476-4598-6-64.nxml--Gene_Symbol
Caption: in TGF-β signaling were differentially expressed between Grade 1 and Grade 3 meningiomas (Table **4**)  TGF-β Signaling Pathway Components Significantly AlteredRUNX2THBS1JUNNOGFSTSMAD7BMP4SMAD9SKITGFBR3FOSENGFKBP1ASPP1
Genes (14): BMP4, ENG, FKBP1A, FOS, FST, JUN, NOG, RUNX2, SKI, SMAD7, SMAD9, SPP1, TGFBR3, THBS1
